Paper: PMC5378175 (part 7 of 7)
Source: Rummagene, which extracts columns of genes from supplementary tables. Genes are given as human symbols even where the study used another organism, and not in the table's order.

Column: supp_gr.198044.115_Supplemental_Table_S2.xls-Supplemental_Table_S20-Unnamed_1
Caption: Supplemental Material
Genes (141): ABRAXAS1, APEX1, APEX2, ATM, ATRIP, BARD1, BLM, BRCA1, BRCA2, BUB1, CCNA2, CCNB1, CCNE1, CCNH, CDC25A, CDK1, CDK2, CDK4, CDK7, CDKN1A, CETN2, CHEK1, CHEK2, CREBBP, CUL4A, DCLRE1A, DCLRE1B, DCLRE1C, DDB1, DDB2, E2F1, E2F2, E2F4, E2F6, E2F8, EME1, EP300, ERCC1, ERCC2, ERCC3, ERCC5, ERCC6, EXO1, FANCA, FANCB, FANCC, FANCE, FANCF, FANCG, FANCL, FANCM, FEN1, GADD45A, GADD45B, GADD45G, GTF2H1, GTF2H2, GTF2H3, GTF2H4, GTF2H5, H2AX, HMGN1, HUS1, LIG1, LIG3, LIG4, MAD1L1, MAD2L1, MBD4, MCPH1, MLH1, MMS19, MNAT1, MPG, MRE11, MSH2, MSH5, MSH6, MTBP, MUTYH, NBN, NEIL3, NHEJ1, NTHL1, OGG1, PARP1, PCNA, PLK1, PLK3, PML, PMS1, PMS2, PNKP, POLB, POLE, POLG, POLL, PRKCG, PRKDC, RAD17, RAD23A, RAD23B, RAD50, RAD51, RAD51B, RAD51D, RAD52, RAD54L, RAD9A, RAD9B, RB1, RBL1, RBL2, RECQL, RECQL4, RECQL5, RFC1, RFC2, RFC3, RFC4, RFC5, RNF8, RPA2, RPA3, SMC1A, SMUG1, TP53, TP53BP1, UBA2, UBE2N, UIMC1, UNG, XAB2, XPA, XPC, XRCC1, XRCC2, XRCC3, XRCC4, XRCC5, XRCC6
